Gene lists read by software from the paper's tables and supplementary files (Rummagene). Names were converted to human gene symbols, whatever the organism studied; row order is not kept.

Genes (9): TNFRSF17, CD19, CD22, CD274, ROBO1, CD33, FOLH1, KLRK1, CD70
Column: v1.xml-Table_1-Target

Paper: PMC10158845
